Source: Rummagene, which extracts columns of genes from supplementary tables. Genes are given as human symbols even where the study used another organism, and not in the table's order.

Genes (969): A2ML1, TNNT1, GJA1, MYO5A, PTGER2, AAK1, DRC10, PMAIP1, TBC1D19, EEF1A2, GABRA3, THBD, SPOCK1, EML5, IER5L, COL15A1, TRPS1, PALLD, PHLDB2, FBXO43, LOXL4, CES2, MYO7B, SERTAD1, SMIM24, CELSR1, ZC3H12D, VEPH1, ANKRD31, RCAN2, TRIM40, ERFE, NLRP1, CD274, PKP3, KRT80, CSF1, ROBO3, LRRC19, SACK1E, MUC3A, TNC, GPR155, KCNJ4, TMED6, HHLA2, DNAJB4, PLXNB3, KALRN, MTCL2, CAV2, ARMCX2, ARHGAP31, IL17D, CADM4, COX6B2, CLDN11, STX19, SDK1, MIPEP, PHETA1, PPP1R18, FER, LYZ, TMEM64, TMTC4, CCL24, PLEC, CDKN2B, GALNT16, DHRS11, IVL, ANO2, LGR6, TFAP2A, INHBA, GNAO1, BTNL8, BEND6, MYH4, SERPINE1, IL1A, CMPK1, FAM171A2, DHRS12, DPF1, MAMLD1, ADHFE1, PPP2R3A, PDE1C, COL13A1, ICA1L, FAM124A, TP63, RFLNA, STON1, WNT7B, PLEKHO1, TGFB2, SUCLG2, HEG1, HEY2, DDX60L, TACR2, VAV3, DNAJC6, MEX3B, MGAT4A, HEPHL1, IL17RE, COPZ2, GALNT4, UNC93A, HOMER2, MPC2, PDE4B, AHNAK2, EPB41L4B, TBX1, GADD45B, GLI3, GPR15LG, SLC37A2, DSE, SSC5D, RAB7B, NHERF4, CLEC2D, TTC9, APOM, TOX3, ACOXL, MATN3, TNS1, IGFBP3, SNPH, ISG15, DGKG, ZEB1, C22orf23, AIFM3, WNT5A, ZNF354C, CDK14, CLIP4, HLA-DRA, ADAMTSL1, CTHRC1, DCLK2, ST3GAL1, SACS, ARNT2, CEACAM6, NLGN2, SNX10, AQP7, ST6GALNAC6, NIBAN1, GPD1L, MT2A, USP11, DSG3, FOXA3, EGR4, KRT6B, TMEM45A, SAV1, ELK3, SMARCD3, ANTXR1, ZDHHC18, GJA3, ZNF618, PDE3B, AKT3, LANCL3, SLC25A20, RNF24, LY6K, MCAM, GARIN1A, BDNF, SPACA4, MLEC, KRT14, COL6A2, CALML4, HRK, MTSS1, APOL2, CAMK4, YPEL1, KLK8, ITGBL1, CCL2, ADAM21, SAMD5, MSANTD3-TMEFF1, PRUNE2, MN1, ASL, LRRN2, TMEM150B, STRA6, PIWIL2, CMKLR2, ALDH1L1, TRPV2, SELENOM, IHH, KATNAL2, CAPN5, ZNF354A, PRRX1, CSRP2, GZMB, EPCAM, PLCG2, CALHM2, GRIN2B, MUC2, DNAH10, MYBL1, ZMYND10, CDC42EP5, UNC5CL, COL4A4, KATNAL1, TRIB2, MINDY2, CORO7, PIK3R1, SATB2, CDHR5, ANKRD22, OSMR, KRT6A, CPT1C, ZNF853, CCDC183, FGFR4, MATCAP2, TMEM67, PAX5, IGFL1, FAIM2, CCDC88A, TUSC3, IYD, IL11, FMNL1, CRIP2, SLC16A2, PXDN, COL12A1, RASSF9, ARHGEF10L, HHAT, EDN2, PANX2, DUSP4, CDH17, RNF144B, DIO2, ZSWIM4, SH3YL1, APOBEC3F, RBFOX3, VWF, ZNF185, ENTPD5, LRRC31, MTMR11, C9orf152, HS3ST3B1, TTC7B, RBMS2, OTULINL, HIP1, F3, GLYCTK, COL7A1, MAGEA6, DNAJC18, NGFR, DYRK3, THSD7A, GCNT2, HOXC8, DUSP15, LHFPL6, SLC26A9, FAM3C, HEY1, CCL15, POU5F1B, DLL4, TRIM9, LIX1L, ETS1, FRAS1, MCF2L, STARD8, FCGRT, FSCN1, TTLL7, IL4I1, PRRT4, CTXN1, GABRA2, PDZD2, FABP2, AKR1C2, EHD2, SYNC, MILR1, PTPRC, SULT1B1, CIITA, GUCY2C, AFAP1L1, ALDH1L2, OSBPL6, SBK1, VDR, STK3, ACSS2, APOL3, IDS, HIVEP3, PEX5L, PLCL2, FECH, PRR15L, KLHL22, CORO6, AXL, PSCA, NKX3-1, TVP23C-CDRT4, SEMA3B, IL33, LYNX1, IL7, B3GNT7, DBN1, SESN1, CHD5, FAM162A, PDGFB, EPHX2, CSPG4, ZNF569, SEMA6B, OLFML2A, CCDC33, EMP1, PRR29, TCEAL3, KIT, MUC12, CELF3, DYSF, GMDS, LUM, RASGRP1, ENHO, SLC67A2, CSGALNACT2, CYP2B6, IGF2, HOXC9, SIX1, TMEM169, SPTB, CD83, TLCD5, SLC6A4, ETV5, DUSP14, MUC17, FOXA2, ARTN, KLHL21, PDE2A, FCSK, ANXA8L1, TMIE, CAVIN2, SP4, FAM149A, TMEM176B, SRGAP2B, NOSTRIN, ASAP1, LY6D, SLC39A6, ABHD17C, AGPAT4, CAPN9, TMEM158, CISH, TNFRSF11B, C14orf132, SCN1B, SLC16A6, DDC, MNX1, SLC17A7, PMFBP1, SPRR1B, PLA2G4F, HHIP, MOGAT2, SLIT1, SERTAD4, FLNA, CCND1, HSD11B2, THSD4, HDHD3, SGK2, DUSP16, C1orf210, NYAP1, SNAPC1, ST3GAL3, BACH2, ETHE1, SYTL3, RASGRP3, LGALS1, TTBK1, PARD6G, ENGASE, CLMB, ITGB7, PCDH7, SLC35D1, JARID2, HES2, ARL4D, MATN2, TM4SF19, SLC39A5, GNA15, TCP11L2, DLG4, SPP1, CPED1, KLC3, RASGEF1A, HLA-DPA1, ITGA9, ITGA10, MEIS3, PRKCG, ATP5MC1, BBS9, CEP135, ADGRL2, MLXIPL, GFPT2, PLEKHG6, CST7, PNPLA1, PLAGL2, DNAAF1, ANKRD50, GNB5, PLCXD2, ALDH1A3, CD40, PDLIM7, TST, RAB42, LGALS3, TRHDE, USP51, GNG11, KIF26B, GFI1, TM4SF5, BAIAP2L2, AKAP12, APOBEC1, FAM234B, GUCA2A, SACK1A, PEG10, FRMD6, PLS1, KRT81, RPIA, CYP2W1, CREB3L3, HOXC10, CPA4, ANO1, LGALS4, DCLK1, CHST11, CLCN2, KLK14, RARRES2, SIAE, SHANK3, DIRAS3, TMCC2, FGF2, VSIG10L, PIP5KL1, SP140, SAA1, ARHGAP26, ACSL5, LTBP2, ABLIM3, ASGR1, CLIC2, GPX8, RALGAPA2, NANOS1, NCAM1, TINAG, NPC1L1, ANXA13, HNMT, AFF3, PDX1, VASH1, XKRX, ENO2, FZD5, SLC67A1, GPNMB, ETS2, APOBEC3G, SMC1B, SCN5A, PDP1, C3, IL22RA1, SPINK1, CUEDC1, FZD1, TMPRSS2, FZD6, DZIP1L, TUBA1A, TLR5, SNAI2, ITGB2, ZNF532, ST6GALNAC1, ZNF713, ANKDD1B, SMURF2, CDH11, COL9A3, C1R, KRT7, HMGCS2, NGEF, GBP4, PNLIPRP2, CAV1, PDSS1, FLT3LG, DNAI7, PCDHGA7, HGD, TLR6, KLHDC7B, ISYNA1, PINK1, ACOX2, NPAS1, MEP1A, FLRT1, JCAD, FGF19, SERPINH1, CEACAM5, LEPR, MAPK10, FAXC, PRRT3, SPIRE2, PRKAR2B, ACTBL2, NOX1, COL6A1, EPHA2, PRR15, SRRM3, CA11, DCBLD2, KCTD1, AHDC1, KRT5, PIK3CD, COL8A2, SAXO5, TAC3, CITED2, F2R, MOGAT3, CYP26B1, GSDMA, ARMH4, FNDC5, ATP7B, TANC2, PLEKHH1, RUBCNL, TFF3, HEPACAM2, VASN, DNER, FOSL1, ADD3, GPR87, ADAMTS7, TLL2, JADE2, NLRP2, ELAPOR1, NXPH4, GOLT1A, S100A2, DLK2, ICAM2, ACY1, LRRC8C, TSPAN4, NNMT, NUAK1, ZNF362, KRT4, SGTB, KLK7, MPDZ, IFT88, SPATA13, PRNP, IL7R, PTHLH, SLC4A3, MAK, APOD, SYCP2, FAM114A1, MYB, CCDC3, IFI16, PKDCC, POF1B, CATSPERG, ADGRB2, KRTAP5-1, GALM, ALOXE3, OPRL1, USH1C, TNFAIP2, MYO15B, RIMKLB, PIGZ, B4GALNT1, ALG5, ACAA1, APLP1, SRGAP2, CHI3L1, SFTA2, NKAIN1, VAV1, SLC38A4, RBM20, SAA2, GPR137C, SIX4, TLCD2, ABTB1, LZTS1, SHD, DNAAF3, SCG2, RTTN, DNAH1, REEP6, SLC26A6, ETV1, KRT16, OR2A1, RNF207, LRRC36, NPHP1, TM4SF20, C18orf54, LBR, EMID1, MALT1, FABP1, ANO9, RASAL1, FBXW10B, ALPK3, STARD10, COL4A5, IL23A, ZBTB46, FRMD1, CFAP53, ZNF365, CDX1, ABL2, BTNL3, SCARA3, IGF1, ADAMTS14, IRF8, ZNF483, KIF12, ABR, ULBP2, ANKRD40CL, GPER1, IGFBP6, CEL, CLU, MTUS2, FES, PLK2, LONRF2, GGT6, RBP1, ALG14, MAP2, RNF215, IKBIP, RNF186, KLK6, FGF9, MMP2, ZBED2, SERPINB1, CCDC74B, AGT, SLC5A9, CYP4F2, PI15, CBR3, PKD2, HSDL2, TEX9, ZNF382, GPX2, GJB4, UGT1A10, UST, NBEAL2, CNTLN, RASL11B, LAD1, ACSL6, ZNF774, SHOX2, PPFIBP1, RIMBP3, DBI, ZBTB47, MACF1, NTSR1, PGBD1, OLFM4, STXBP5L, CGB7, WFDC2, ANXA8, TMEM141, FBN2, KIF7, GNA14, STC1, GATA3, LGR5, ABHD14B, PDIA2, ARL4C, GPA33, SLIT2, GNG7, OGFRL1, PMP22, KLHDC1, LOXL1, CST6, CARNS1, RNF157, LIMD2, MUC4, REN, CAT, AKR7L, GJB1, SSBP2, MAPK12, MAST1, ARHGEF4, CCDC148, PRDM8, CHN1, DUSP10, GPR160, REEP2, ABCC6, MTTP, DNAH11, EGR2, VIL1, CEACAM1, SLAIN1, LTBP3, RIGI, SCD5, WNT9A, SLC26A3, KRT15, TRPM8, RHEBL1, PLAU, MT1E, HECTD2, FBLN7, F10, PDK3, TRIM54, PRKAB1, C21orf91, SUSD4, STEAP4, GABRR2, IL24, ABHD14A-ACY1, CEP85L, PPFIBP2, EFNA5, HOXC6, ADAMTS12, CAVIN4, PLAT, HDAC9, MAP4K1, SNED1, JAML, NELL2, TMEM176A, HNF1A, IL2RG, SUGCT, CCDC87, SLC51B, DGAT2, SLC25A18, FAR2, SLC3A1, ICAM1, LYPD3, CAMKMT, APOBEC3C, RASSF5, TGM1, KCNQ1, FST, FMO5, CHP2, SH3BGRL2, WNK4, DYNC2H1, F5, CALHM3, MCC, MAPT, F8, TMOD2, KRT13, ANK1, MUC16, SLC2A10, FHL1, DPYD, CD79A, P3H1, MPST, B3GNT8, CRABP2, BCAR3, IL3RA, GPR176, CASS4, LNX1, CYSRT1, CMYA5, HOXB2, MIA, CFH, BNIP5, RNF152, RXFP4, MDFIC, FAT2, PHC1, CAVIN3, MAPK11, TOGARAM2, PCK1, FBXO44, CCN1, PRKCQ, PDLIM4, CLIC3, MDGA1, FAM171B, PDZD4, CD109, GLI2, WDR54, MSN, TRPM5, ZC3H11B, CD22, A1CF, NOL4L, ZFP36L1, NEK3, TTC38, SLC44A3, CYP2U1, NFATC1, APOBR, DISP3, AMACR, TLR3, AKR7A3, RND3, CEP170, TXK, MSRB3, ANXA4, IDH2, FRAT2, LAMB2, TMEM168, ADAMTS1, PLAAT4, CRYL1, TVP23C, PTPRS, FN1, ANXA1, SLC6A7, GRTP1, FAM229B, PIK3C2B, HSD17B8, ATP2C2, ANGPT1
Column: cir-22-0283_supplementary_tables_suppst1-st16.xlsx-Supplementary_Table_11-Gene
Caption: Supplementary Tables S1-S16  Click here for additional data file

Genes (2187): IZUMO4, ZSCAN12, ST8SIA6, TNFRSF6B, ZFP2, IGF2BP2, DAPP1, PALM2AKAP2, PLXNA2, KCNE4, CALCOCO2, GLS, MMP2, BAIAP2L1, AASS, BBOF1, FOXP3, EPHB6, RAB42, SERPINE2, CXCL8, TNFRSF21, TFF3, UXS1, BTN3A1, WWTR1, SNAI1, WNT5B, ALDH1A3, HSPB8, SH3BP1, GLUD2, SHISA2, TRIP10, TMPRSS11E, GPR3, SLC35F3, DEK, RARRES1, ABCG1, PTPRB, DENND6B, FAP, RAB37, PHLDB2, CRAT, GRK5, A2ML1, PLAT, CAVIN3, FST, ERBB3, BACE2, PPP1R3D, CP, KRT16, AFAP1, COLGALT1, PPM1K, MPRIP, TAFA2, ITPRIP, EXOC6, RIPK4, TMEM158, PSMB8, AR, PCDHA13, GALNT16, CDH3, TLE6, CRIM1, ETFBKMT, ADM, ABCC6, OXER1, CEP72, SHANK2, CCDC88B, LIMS2, SLC7A2, EFEMP1, NAV2, HSFX1, UPK1A, RHOH, BRSK2, F3, RND3, MEIS2, MMP17, TRAF3IP3, CLIP4, BCO2, LAMC2, PTPRR, FAM3C, MEF2C, WFDC2, ZNF541, ITGB3, ARPC1B, PARD6B, NUDT16L1, SLC25A18, SCAMP5, DDIT4L, CXXC4, OLR1, JOSD1, HS3ST1, IFIT2, APOD, COL17A1, LAMA2, EOGT, PATL2, MX2, PCGF2, NDFIP2, EVI2B, MAGED2, SHISAL1, TTC22, STC2, REXO2, ASIC3, ZNF467, ALDH3B1, TTLL9, ZNF799, DCPH1, ATP6V1E2, FBXL13, SELENBP1, NAV1, RHBG, CGB7, DHX40, OASL, CNIH3, TTLL4, DLK2, KIRREL3, SMAD9, PLIN2, NEK5, PPFIBP2, PLAAT4, TRPS1, IFT27, LRIG1, ITGA5, TFPI2, ADGRB1, TUBB6, MYD88, MET, IFNGR1, CFAP184, HTATIP2, EEIG1, KCTD6, LRP1, BTG3, GPR143, PCSK5, IFNAR2, CXCL16, EREG, ACOX2, WDR90, SUPT3H, CXXC5, BICC1, GLIPR1, CCDC87, BOLA1, LRP4, ELP2, RHOB, AMN1, STAC2, AXL, SLC37A2, ARHGAP29, POC1B, NEMP2, LCP1, IL23A, KCP, CACNA1A, GBP1, OSMR, UGT8, S100A8, IRS2, IGSF5, HMGN4, JPH2, TMEM51, RNF182, WDR97, FYB1, CASKIN1, KRT14, MYO7B, RPL23, ZMAT4, GALNT12, SKA2, UGDH, TMEM184A, NT5E, MOAP1, TMEM200B, PXDC1, RAI14, MEGF9, DTNA, CD74, LCA5L, LYPD1, PKP2, PSCA, TLR2, EGFR, PLS3, ATP2B4, SAA2, DBNDD1, EFHD2, KLHDC7B, ANXA3, SDCBP2, C22orf23, TMEM106C, NEFH, GNG13, SFMBT2, SIK1, LGALS8, EMP2, FOXO1, SYCP2, FAM151B, TBC1D2, SLC43A3, ITGA4, SP100, PLCD1, SAMD5, PRODH, POU5F1, NABP1, THBS2, HPS5, PTGES, PIP4K2B, CSF1, ITGB8, ZNF488, TRIQK, TNFRSF10D, MRTFA, PELI2, USB1, TRIM2, OAF, CECR2, ACVR1C, FKBP4, CACNA1H, ZEB2, CDH5, HEG1, ODC1, NFE2L3, WLS, LCK, PIGR, PPP1R16A, HOXA9, LRRC8C, TARS3, PLCXD2, WIPF3, PARP12, CXCL10, SMIM5, CCDC33, FOXD4, SMIM1, P2RX2, ROBO3, PIMREG, APOL1, SEC16A, MDH1B, RASSF4, ASCL2, FES, KLK7, LPIN1, PLA2G4A, DPYSL2, CARD14, FBXW10B, HOXA2, PUM3, SRGN, STAT1, CCDC18, FGFBP1, SORBS1, MYEF2, LRP2, ERO1A, STING1, NUDT4, FGD5, PTPN2, PSORS1C2, DSCAM, VGLL3, DUOX1, CORO6, B3GNT5, KCNMB4, IRF9, GJB5, FRAS1, HLA-G, NFIX, CSTB, GNG12, ERAP1, PM20D2, TNFAIP8, GAMT, THSD4, LAT2, TMEM35B, GFPT2, COPS9, NALCN, CIMIP5, CDK6, ZFHX2, MYADML2, WWC3, TNF, APOL6, RNF224, SEMA7A, MCCC2, GRAMD2A, BTN3A3, ADA, POU4F1, FHL3, RSPH1, AGR2, CXCL1, MZB1, ITGAV, NEBL, SYAP1, CPS1, MUC20, CACNG4, HRH1, NOTUM, YOD1, GARNL3, GDA, ZNF596, CD58, CPLX3, LPCAT2, CD68, CCNYL1, FGF11, ZNF396, PER2, COL28A1, PITPNM3, TMEM175, NAB1, CHMP1B, TSPAN18, VEGFC, IGFBP6, MXRA8, CASP10, ADAM19, ATP6V1G2, C1R, CSAD, RAB31, OTUD7A, CHST14, SH3TC2, GPRC5B, EHBP1, CARMIL2, CCDC169, IGFBP2, HS6ST3, SPATC1, RAB12, HMGA2, LUZP1, RNASE1, ARC, FUT4, MT1X, TMEM171, TBX3, PLXNA1, NOVA1, PALD1, SLC52A1, DNAAF1, WNK4, TAGLN, CPA4, OPTN, DSG3, S100A1, SLC40A1, GFOD1, COL16A1, ADAMTS1, KCNN4, P2RX5, CTH, SH3BGRL3, PML, PLOD1, TCF7, ERFE, PTPN14, SFRP1, IL22RA1, C1S, SUGCT, PRSS12, CCN2, PTPRCAP, TRIB2, HYCC1, BIN1, ITPR1, ATP5MC1, DUSP4, GPX8, RIN3, HOXA1, KDM4D, PAPLN, VPS28, STAC, USP25, AMBP, SNAI2, ANTXR2, C1orf116, IRF1, GRAMD1B, ADAMTSL4, MLKL, ITPR3, RAB30, ADAMTS6, CMIP, POPDC3, GPNMB, ATP6V0E2, C1QTNF2, SHC3, CEBPD, COX6C, PSD, HOXA3, ALDH3A1, SLC16A6, CRYL1, BCAT1, EML1, PNMT, GABARAPL1, MLLT6, LIN7B, STYK1, IDUA, WNT6, NR2F1, BMP2, TYMP, SHOX2, LVRN, S100A13, MAP1A, AIFM2, DLG2, MUC5B, SEMA5B, STAT4, CCL2, EEIG2, FZD5, ODAD3, STPG3, EPHA7, FERMT1, PLEKHD1, CEP192, PTK7, ALDH1L2, LRRC10B, NPY4R, COL2A1, KIRREL1, PRRG1, NPY1R, NUDT12, FMNL2, TIMP2, MALL, REEP6, CSNK2A2, ELF4, TECTA, MPZL1, ATF3, MNX1, RASAL2, FAM47E, ARL3, CDHR3, NOXA1, TMEM229B, ADAMTS7, SYCE3, KIAA1549L, KIAA0825, RGL2, IRAK1, SPTSSB, LARP6, APP, DNALI1, MINDY1, MFNG, CSF1R, NKD2, ST6GALNAC5, EIF2AK2, CEBPB, DIAPH2, SRPX, ALDH6A1, SOCS5, CXCL12, CCDC82, KRT6A, ECE1, SIGIRR, STOX2, SLC6A20, NMB, TLR1, SLC7A5, PSIP1, FGD6, LPAR5, EGLN2, SPOP, UQCRQ, RAB39B, IL4R, CCL5, BTN3A2, IFI35, CACNB4, CMTM6, FBLN1, SELENOP, TRIM22, LRATD2, IRX5, SLC16A4, ADAMTS9, ATP5MJ, SERPING1, SIK3, IL32, VSIR, ETS2, SLC34A3, FSCN1, SLC23A2, MUC16, NWD1, SPATA6L, MARCHF4, FAIM2, CBFA2T3, B4GALT5, AMOTL1, RFLNB, FOXD4L5, CATSPER3, SH3KBP1, CLEC7A, EVA1C, RABEP1, ZNF84, CACNA1C, CACNA2D2, SLC44A4, GPRIN3, NEDD9, NLRC5, TBCK, IRAK3, ZMYND10, SLC38A5, SPATA18, APOBEC3G, SLC31A2, PTGER3, CFAP92, B4GALNT2, SMOX, LRRC26, ANXA6, TPPP3, COL8A1, ZNF517, ACSM1, SLC1A4, GJC1, CIMIP2A, SNX7, PPP1R15A, DSCAML1, RAC2, PRRT2, TTC7A, ADRA2C, SRARP, SERPINE1, PAM, EME2, ANKH, CHRM3, ENPP1, GRIN2D, PDP1, TMEM121, ACSBG1, AQP1, C20orf204, KRTAP5-2, CYP46A1, CRYBG3, ADAMTS3, SERPINB2, PLEKHA2, TXNRD1, COL5A2, CAPG, MID1, ZNF165, MYRF, IL1R2, ARNT2, CALB1, TRIM29, UPF3B, SARDH, PRR5L, TOX3, SBK1, TSPAN2, NRP2, JCAD, TF, GNAL, GAS6, DTX3L, LAMA3, LRRC8D, HLA-B, MBNL2, TRIM71, ZSWIM4, RTP4, PNPLA7, PVR, DHRS3, TTBK1, HMGA1, WWP1, ARSI, TMEM92, C14orf132, SUN2, MS4A7, TAF1D, SEC16B, HOXA11, CTSS, IL18, LTBP2, SHROOM2, ZC3H12C, PATZ1, CDCP1, SH3RF2, FSIP1, KLF2, COL6A2, PIK3AP1, MVP, KCNK6, EXT1, GHR, GADD45G, INPP5J, PRR22, PRR15L, KIF12, GBP4, GSE1, ADAM8, SEMA6A, SLPI, PLTP, P4HA3, TMEM191B, DYSF, CRABP1, LIPA, CREB3L4, SPRED3, FAT1, MAGEA4, TRIM3, PTPN12, SLC9B1, TAP1, RIBC1, ABCC8, MPP1, THTPA, ITPRID2, CFAP44, PLPP3, TUT4, BCL2, PXDN, FKBP9, SH3RF3, NUDT17, TBX2, ITGA10, ICAM1, LMCD1, MMP16, DUSP10, TBL1X, SNED1, PADI1, TRANK1, TBC1D1, INPP1, GNA14, KRT6B, YEATS2, NR2E3, TM7SF2, MMP7, CAPN1, TTC6, ULK1, TFF1, STARD10, SPART, BDH1, ACTN1, PCMTD2, SLC39A14, ARHGAP31, MYL12A, ENG, F2RL1, CAPN8, MX1, CYTH3, PLCG2, IFI44L, FYB2, COL4A4, CATSPERG, FXYD5, EGR3, MREG, EVL, CATSPER1, LZTS3, PDE6A, CD83, SYP, SLC35A1, YAP1, ATP1B3, TRIM47, S100A2, LRFN2, TLR3, COL6A1, NRCAM, LRRC56, APOBEC3F, SYT11, MTMR2, TLR6, LEO1, ISOC1, NPTX1, SERHL2, CLDN3, ADAMTS14, KRT9, RET, CDSN, LRRK1, TNC, DSE, PIGL, SPOCK1, MCFD2, H4C8, RAI2, EMP3, C21orf91, RASGRP3, TNIP1, NRROS, CD163L1, MME, IL34, RAB38, SH2D5, JAG1, NFAM1, TUBD1, NHERF1, FAT2, TP53INP1, POU2AF1, CEACAM5, TMEM154, PIWIL4, CPED1, TGIF1, COX6B2, DEPTOR, STMND1, PCDHA6, RAET1G, SH3PXD2B, HEATR6, GAL3ST4, ANLN, RBMS2, CELF3, CCDC149, LOC124900286, RARA, BAIAP2L2, DNAH7, RAPGEFL1, CENPA, VIM, ZNF608, RPS6KB1, RPS27L, SLC4A10, PYGO1, COL4A1, CLUL1, CNTNAP2, PDGFC, ACSL4, TMEM38A, NAT1, LBH, NOG, ANXA1, GJB3, PCDH7, ERP44, SND1, YBX3, PAPPA, CHRNB1, ADAM23, FHL2, FYN, JRKL, PRDM1, MSI2, KLHL5, TNS2, NAMPT, CYP27A1, SLC2A12, NXN, C18orf32, ENTPD8, CPNE8, PPARA, NCCRP1, HCAR2, PMVK, OAS3, P2RY1, TMSB15A, COMMD3-BMI1, SYDE1, FZD4, ABAT, NEURL3, MFGE8, HAS3, SACK1D, KLF5, MKS1, SAMD14, PHB1, CCDC30, BACH1, RIGI, ARHGAP18, PHF21B, LAMA4, XAF1, TLCD3B, DMBT1, C2orf72, VOPP1, EPSTI1, DOK7, SLC16A1, SOX7, RNF145, CDC42EP3, SPDEF, PHGDH, ZNF217, MT1E, ARHGAP22, SOX2, LGI2, LOXL2, TNFSF9, TMEM37, TMEM132E, AFF3, HDAC11, HID1, SAA1, SHOC2, IGF2BP3, GCNT2, FUT3, DNAH2, KCNJ13, PDLIM2, MAP7D2, CHRD, CFD, ZFP57, SLC25A16, HBEGF, FBLIM1, MDFI, UGT1A1, TGFA, RSAD2, SCPEP1, ITIH6, CRLF3, ATP10D, APLF, PSMB10, VRK2, CAPN14, CASP14, CHST11, COL4A2, PLSCR3, PRLR, SOWAHD, RALGPS1, SLC2A3, GSDMC, LARGE1, ANXA8, LRIT3, PRR36, ISG15, HOXA10, PIK3CD, ETV4, PLB1, TINAGL1, POLN, IFIT3, CCDC74A, RGS2, IFIT1, SLC66A3, ARHGAP21, FBXL22, TEX14, CGAS, CCN1, FAM43A, FAM131C, OTUD1, RUMY2, PSAT1, CA13, LRAT, TFCP2L1, IFFO2, MYO1G, YES1, SRD5A1, TPX2, TYMS, FHAD1, MEX3B, FAM241A, DPP4, SPIN4, HIC1, NCALD, LAMB1, SLC10A3, CDKN2A, ADGRE5, KIF3A, MACROD2, GSDME, PPP1R14D, NME3, NLRC3, HPX, TOB1, TMEM150C, RAB7B, PSORS1C1, MYO1E, TEX22, LIPG, CPZ, SPATS2L, GLIS3, DEPP1, TPST2, LDLRAD1, BGN, FRAT1, LMX1B, MTERF2, THY1, CRACR2A, GNA15, PHLDB3, PTPRN2, SLC26A1, CARD6, EPHA2, EFEMP2, GABRQ, MSLN, CRISPLD2, AEBP1, CA9, PRNP, ZNF491, COLGALT2, LRIG3, LCN12, CST6, RASIP1, NPC1, GNAI1, HOXB2, PKD1L2, STRC, ZNF652, RELB, TMPRSS6, IGSF9B, F7, FGF22, ASTN2, SEH1L, CEBPA, ANKRD30B, RTEL1, METTL4, SEMA3A, MICAL2, ARHGAP39, HPCAL1, ARHGEF26, VCAN, HEPHL1, RGS16, USP32, DYNLRB2, KDM4B, ITGA11, GP6, DIO2, UNC13B, ETNK2, GPR87, TPST1, PKD1L1, VAMP5, STEAP4, MOB3B, SLC8A1, TGM3, TCN2, APOL3, HAPLN3, C1QTNF1, HOMER3, CACNG1, FAS, SH3D19, IFIH1, UBE2E3, TRIM37, TFEB, IL10RB, GAS1, PTHLH, ARHGEF4, FAM171A1, SLIT1, HCN3, TGM5, ABCD1, PERP, P3H2, HLA-F, ERAP2, SPATA20, CSRP2, MYO10, TGM1, IFI16, LEMD1, ZBTB32, INHBE, CAB39L, TNFRSF11A, DST, STK17A, TGM2, FBXW10, PLAU, ANKDD1A, C3, GATA3, S1PR2, LTBP3, MCF2L, HS3ST3A1, SV2A, POTEF, EPHB1, CLDN11, STAMBPL1, CCDC160, MAPT, KIF2C, GJA9, RHCG, ARHGAP42, KCND3, CCDC183, RIMS3, ELK3, LYPD5, ALOX5, CCDC159, BRI3, PDLIM4, HDAC9, CYP24A1, HLA-E, EXT2, AKR1B10, TMEM217, ALDH1L1, TJP3, SPOCK2, CSPG4, RCAN2, COXFA4L3, FFAR2, PODXL, CRYAB, BANK1, MTCL1, PDZK1IP1, ITGA1, UBE2Z, ICA1, IGFL1, ANXA8L1, KAT7, LRRC51, SLC4A8, IGFBP4, IGDCC3, ABHD11, IFIT5, GALNT5, LRRC31, CD14, NPDC1, MOB3C, SCN5A, MT2A, HRNR, KLK6, RUSC1, ANKRD2, IFT140, PROC, TACSTD2, ADAMTS15, SSBP2, NFIL3, ANTXR1, SPTBN4, KIF3C, ATL1, BBS5, PCP2, SLC1A2, ATP8B2, DCBLD1, TRIM36, KCNJ11, RASEF, CPVL, GAREM2, KAZALD1, ZCWPW2, CDC20, EMILIN2, IL11, ETS1, CNP, NBEAL2, AKR1C3, CARD16, UAP1L1, CLSTN1, PTGER2, ST3GAL5, ANKRD33B, MED13L, KCNF1, FNDC3B, BAG2, NME5, EPHA10, ZNF703, EBF4, PPP4R1, DSC2, KRT17, KLF7, OXTR, PSPH, APPBP2, ASCC1, SLC18B1, KLK5, HERC5, PROSER2, IMPG2, RANGRF, LCN2, IL17REL, PARVA, PPP2R3A, AHNAK2, ELAVL2, SMIM14, ITGA3, ROR1, ALDH1A1, TNFRSF1B, COL9A3, DRC3, RBM20, RHPN1, CA5B, RRAS2, TNFSF13, SCN4B, DNASE1L2, CDRT4, FIGN, SLC6A9, EFNB1, SACS, HES6, ANK1, EMX1, CLIP2, HLA-A, SOAT1, PRR5-ARHGAP8, SLC34A2, P4HTM, PDLIM1, ADPRH, XYLT2, CLIC5, CCDC50, ANKLE1, SACK1A, DSG2, CFAP45, NCAM2, LANCL3, BAMBI, CBL, ZNF512B, GRM4, CLBA1, RAB26, TRIM7, HES2, DEGS2, ADAM17, UBE2L6, SCEL, PRKAA1, HSPG2, DISP3, AKR1C2, SMYD3, CAV2, SIRPB1, APC2, MUC2, SRGAP2C, C9orf152, MICALL1, ITGB2, ACSL5, PIEZO2, ATG16L2, AKT3, DNAAF8, PAX6, CTSV, STXBP5L, DKK3, CAV1, ETV7, IMPA2, MGAT3, OAS1, RMDN2, TCEAL9, TBC1D30, CCDC9B, TBC1D9, IFITM1, LGALS3BP, CHI3L1, CFH, RAB6C, VPS37D, SLC35B1, DACH1, CMTM3, ADGRV1, UNC5C, SMAD6, PIERCE2, KLK8, DMD, P2RX6, FBN2, TTC39A, AKR1C1, SPATA6, XK, FAM184B, HOXC4, APLP1, ZNF532, CLTRN, SKP2, PLEKHM3, LAMP3, FNDC4, RASD1, SAMD9L, NME1-NME2, DPY19L3, CASP4, PI3, C4A, CMPK2, COL4A6, SEC14L5, CALB2, MYH15, RAB24, GPR137C, CFAP157, STMN3, ACADSB, KLHL21, LRG1, KIF7, UCHL1, SDHAF3, CUEDC1, CIRBP, PAQR7, NUCB2, CPE, GARIN5A, CCDC125, P3H1, SYT15, DPYSL3, ATP8A1, SLC9A6, PLAUR, SYT7, ZFP14, AKT1, SFXN2, ETV6, LOC102723451, KIFC2, CFI, BNIPL, ABCC11, CAMK2B, MRC2, SPTB, CYSRT1, SAMD9, RAG1, YPEL3, SOWAHA, SYT13, HGD, SORCS2, CYGB, MLPH, PINK1, SLC10A5, TSPAN13, TMBIM1, PCSK9, CHI3L2, HPN, AKR1B15, CSTA, HCN2, NEXN, TNFAIP3, RASSF5, ZNF233, COLEC12, NAIP, SERPINI1, NOXRED1, TMEM134, GSTP1, CMBL, EVA1A, CCNB3, NCK2, LGALS9, FRMD6, H4C16, SPON1, LNX1, LRRC73, PRXL2C, THEMIS2, CISD3, RIMS1, CALU, CALD1, ERGIC1, CES1, MELTF, SFN, ARFGEF3, MCF2L2, COL13A1, GSTM3, MAP4K4, SNAPC1, ANXA9, APOL2, SEMA4B, CPLX1, LLGL2, ELAPOR1, SIGLEC15, IL1RAP, GALNT6, ENDOD1, EGR2, CISH, ARHGAP33, EID3, PLA2G4F, TMEM145, CLTC, SLC7A7, GPR68, PPM1D, IL7R, RDH10, PSAP, TAF4B, TESMIN, SRPX2, FOSL1, SYCP2L, MAPK15, BMAL2, RAB3A, SPEG, STAT5A, SDR16C5, PTGIS, SRCIN1, LY6D, NXPH3, SCGB2A2, PTGS2, COTL1, PLIN1, PLIN5, NKX1-2, COQ5, MKX, MMP9, ZG16B, KRT13, DSC3, PARP4, NCAPD2, CTPS2, CWC25, TMEM123, ABO, PHLDB1, CCDC40, CLCF1, CHST8, EOLA1, ANXA2, SLC39A6, XBP1, ADAMTS12, PLEKHF1, VANGL2, SH3GLB2, HTR7, ANKRD13D, LONRF2, DENND2B, ADRB2, ALDH3B2, COL11A1, GABRP, PTAFR, ZNF438, TMEM86A, GRAMD2B, SERPINA1, GALNT2, HSPBAP1, PWWP3B, TCTN1, LY6K, TUBB8, THRSP, BCAS4, FOXC1, ITGBL1, FOXP1, ATP1A1, GNMT, RTL5, GJA5, CMTM7, SRMS, KCTD12, PARP8, GRIN1, PROS1, ACSS1, ABCA2, IL15RA, IFITM3, DNAI1, ACE2, PPP1R18, EXTL3, ADORA2B, VCL, GRIK3, GCLM, LOX, ARL4C, ERRFI1, PLD1, LTB, PLXND1, EFCAB5, PLCL2, EIF5A2, NR3C1, SLC2A10, IGFBP7, TRIM31, IFI6, HMGCS2, NPIPB8, CAMP, RCN1, SHC2, FAM234B, SPEF2, PJA1, ARHGAP23, LDHA, EPN3, IL1B, LIN7A, CD59, AKAP12, ASB8, GPC3, GPRIN2, PARP14, CXCL14, SRI, SUPT4H1, APOC1, SLC9A2, ADAM9, INKA1, NRG1, DZIP1L, KRT5, ABCA3, SYT1, PIERCE1, NRG2, GJB2, SOS1, TDRD12, PDCD4, GFRA1, FREM2, ANKS1B, RALBP1, KISS1, NDC80, ITGA2, DDX60L, RAB11FIP1, LUM, CAPN9, AKR7A3, IGFALS, RBMS1, ELOVL2, MCAM, IQANK1, RABEP2, FAM78B, PTTG1IP, ATP7B, MIA, CELSR3, TMEM176B, RGL1, PRTFDC1, AGPAT4, RBM7, RAB3D, PTGFRN, GABRD, BIRC3, ZBTB38, MDFIC, POTEE, LYN, FHL1, IL20RB, FHOD3, ZBTB42, IKZF3, SOX15, SLC39A2, LAMA1, H2AJ, KANK4, TOR4A, RAD51C, ACP7, MSANTD3, FERMT2, ANKRD24, THBS1, ST8SIA1, FOXQ1, HOXC6, ETV5, IFRD1, SLC7A11, LAMB3, PGF, STAT3, GCNT4, UBA7, SGK1, FKBP14, RAET1E, FRRS1, COMMD10, APBB2, CDH11, PTRH2, KLK10, PLEK2, ZMAT1, GPR37L1, TOM1L1, RASSF2, OSBPL3, PRICKLE1, XDH, GLYATL2, RGS20, COL14A1, IFI27, CIMAP3, GPR19, SCHIP1, MEIOC, LAMC1, OAS2, CHST7, MMP28, PDZK1, CSGALNACT1, LGR6, TRIM6, PTGS1, TMOD1, PAQR6, SDHD, SPIN2A, PCDHB4, STRIP2, MOXD1, SNF8, PSMB9, SMCO4, HRK, SCUBE2, GXYLT2, PGM1, REM2, ADCY3, SIRPA, NCOA7, TGFBI, CD109, LIMK1, EPS8L1, TAP2, CRIP1, MAGEA2B, ACOT11, EMP1, RAP2B, TRAF5, CXCL5, SERPINB1, RNF208, CHST3, MED30, TVP23C, RSAD1, FOXD4L1, PLAC8, CASTOR1, PHOSPHO1, ZNF552, HAGHL, PLEKHF2, TRIM5, QPCT, CD274, TGFB2, SOCS1, SYCP3, DENND2C, HPSE, TRMT9B, TM4SF1, IRX6, FGFR4, ZEB1, AKR1B1, EPHB2, TRABD2A, S100A4, LGI4, SEL1L3, EPGN, EIF4E3, NCEH1, TSPAN6, COL4A3, EDN2, FMOD, METRN, LPAR3, PROCR, LYNX1, CLIC4, GLIPR2, CLSTN2, SHFL, PTCH1, SPATA46, ADCY7, CLEC3A, NOXO1, TCEANC, TAPBP, FN1, MCTP1, MAB21L3, DPYD, KLHDC7A, MISP3, ERLIN2, FSTL1, TEAD1, PBX1, ETV1, RECK, C1GALT1, FAM174A, BIRC2, AFAP1L1, BPIFB1, EPB41L5, ZSCAN31, HOXC8, RHBDL2, PPP1R14C, NGFR, MBP, CA12, ESR1, SLC1A3, TBX19, SVIL, LMF1, MYB, GBP3, PCOLCE2, ARAP3, SESN3, OAZ3, WNT3, RIMKLA, SPTBN1, CLCN4, HAAO, SLC25A37, UGT1A6, BLACAT1, ADCY5, MDM4, PPP1R3F, TOX2, TRIM16, CREB3L1, TENT5C, LY75, TMEM191C, LINGO1, CIITA, IL36R, SAXO2, GREM1, DACT1, RGS11, CCDC80, VWA7, TRIP13, S100A3, HTRA1, KLHL29, RUNX3, CCDC78, FDX1, TWSG1, SGTB, PEG3, ADAM12, SSTR2, PCDH18, ERBB4, CLDN1, MAN1C1, SLIT2, ALPP, ADD2, ANPEP, KLHDC9, AAK1, CTTNBP2, AOPEP, FLNC, CAVIN1, STK32B, PDE1C, NME1, CDKL1, CCDC71L, KCNC1, FLG, ARL14, SLC35F2, CNTNAP3B, MYOM1, ANKRD34A, SH2B3, D2HGDH, ASXL1, GRIK4, HSD17B1, HLA-C, CASP1, AP1S2, IL2RG, SPEF1, ENPP3, PRDM6, AGRN, SLC25A29, MEAK7, RMND5B, MMP14, SH2D2A, ANGPT1, HECTD2, DENND2A, RORA, TMEM39B, APOBEC3C, DCBLD2, TLCD3A, WNT10A, PRKD3, HIVEP2, EDIL3, DDX60, NLRP1, CCN3, DOP1B, ULK4, BATF2, PLEKHM2, LMO2, FRS2, MAML2, TNFAIP2, SERPINB5, IL27RA, DIPK1A, MSN, PLOD2, SPARC, TRIM38, UBD, GPR161, FAM222A, GPD1L, POPDC1, SLC22A23, CNTNAP3, PPP1R3G, SLCO3A1, ITGB1, KIT, NID2, DNAI7, ITM2C, SERPINB8, KLF13, CACFD1, PRICKLE2, CNTFR, TGFBR2, GOLIM4, HERC6, SYT15B, PLSCR1, OSBPL1A, INHBA, RAB11FIP3, B2M, FOXA1, MAP7D3, TMEM17, ACVR1, CTHRC1, MAP3K14, FKBP1A, KLHL41, LRRK2, SUSD1, NNMT, DNAJB4, LYRM9, FGF2, PARP9, NKAIN1, NMI, IFITM10, MUC5AC, CDKN2B, CDH2, BMP6, DLX2, GADD45A, TRAPPC9, ARX, ATP8A2, ANKRD1, IL18R1, GPR160, SIDT1, SPRY2, CTSC, PDGFRB, BRF2, MAMDC2, RCSD1, TGFB1I1, HSD17B14, SVEP1, AMZ1, PRSS16, RMND1, CCNA1, DNER, DALRD3, RNF19B, LRRC24, MAP1B, STRA6, TUBA4A, DZIP1, CCDC88A, MAGIX, ZNF862, RIPOR3, HLA-DOB, LIMD2, PLSCR4, LSR, ARSG, MAP7D1, BMP7, FURIN, VASH1, MUC4, MRPL27, RDX, TIAM2, UBASH3B, MTMR7, HKDC1, FBN1, CHST6, CEP15, ACOT2, MOCOS, CDIN1, SAV1, IGFBP3, SLC24A3, CD44, OLFM1, MEGF6, ADGRF4, MYRFL, CD38, PIM1, CFB, KCNH1, HRC, TMEM236, SPMIP1, REEP1, MAFA, MYPN, LHFPL6, RPH3AL, SLC16A3, H2AC20, PELI1, MYO15B, IL15, CCDC170, PABIR3, ZNF546, IFI44, ALPG, GLT8D2, BMP1, GREB1, MMP13, SMCHD1, RRBP1, SCCPDH, C5AR2, HOXC5, ELL3, CASP8, INTS2, PCDHA3, GPRC5C, UPP1, ACACB, CCM2L, SCUBE3, TMEM121B, SLC35G2, WNT11, NID1, ITGA6, SGPP2, GRPR
Column: cir-22-0283_supplementary_tables_suppst1-st16.xlsx-Supplementary_Table_12-ID
Caption: Supplementary Tables S1-S16  Click here for additional data file

Paper: PMC10236149 (part 4 of 5)
